Gene lists read by software from the paper's tables and supplementary files (Rummagene). Names were converted to human gene symbols, whatever the organism studied; row order is not kept.

Genes (5): MTA2 DGAT2 DGAT1 ACTB RNASET2
Column: FEB4-13-638-s004.docx-0-Gene_Symbol
Caption: premier 6 software (Premier Inc., Palo Alto, CA, USA), which is shown in Table **S1**  Table S1. Primer sequences for qPCR  Click here for additional data file

Paper: PMC10068329
